Paper: PMC7761149
Source: Rummagene, which extracts columns of genes from supplementary tables. Genes are given as human symbols even where the study used another organism, and not in the table's order.

Column: genes-11-01440.nxml--Hsa_ID
Caption: detailed list of selected class 1 events at window size 0 is also available (**Table 2**)  Selected windows size 0 class 1 RNA-editing eventsACTBACTG1CASP7CD163CEP295CLN5CNTN6CYP3A43ERAP1FBXO11GNL3GRIK2IFT81IGFBP7KLHL29MAP4K4MICAL3NUDT6OXSMPDHA1PRIMPOLPSIP1RPS5SLC35A3TRHDETUBA1B
Genes (26): PSIP1, ERAP1, PDHA1, OXSM, TUBA1B, ACTB, CASP7, CD163, CYP3A43, NUDT6, SLC35A3, CNTN6, CLN5, FBXO11, IFT81, IGFBP7, KLHL29, ACTG1, GRIK2, GNL3, MAP4K4, PRIMPOL, MICAL3, RPS5, CEP295, TRHDE
